Paper: PMC11227631
Source: Rummagene, which extracts columns of genes from supplementary tables. Genes are given as human symbols even where the study used another organism, and not in the table's order.

Column: nmj-64-825.nxml-Table_3-Course_Content
Genes (8): C12orf57 C2 C3 C4A C5 C6 C7 C9
